Paper: PMC10863128
Source: Rummagene, which extracts columns of genes from supplementary tables. Genes are given as human symbols even where the study used another organism, and not in the table's order.

Column: 12951_2024_2304_MOESM1_ESM.pdf-1-Gene
Genes (30): ACTB ALB ALDOA ANXA2 ANXA5 CD63 CD81 CD9 CFL1 CLTC EEF1A1 EEF2 ENO1 FASN GAPDH HSP90AA1 HSP90AB1 HSPA8 LDHA MSN PDCD6IP PGK1 PKM PPIA SDCBP TPI1 TSG101 VCP YWHAE YWHAZ

Column: 12951_2024_2304_MOESM1_ESM.pdf-2-PRDX1
Genes (31): A2M ACTN4 ANXA1 ATP1A1 CCT2 CDC42 CLIC1 EHD4 FLNA FLOT1 GDI2 GNAI2 GNB2 H4C1 HSPA1A HSPA5 ITGB1 LDHB MFGE8 OCA2 PFN1 PRDX2 RAB7A RAC1 RAP1B RHOA SLC3A2 TUBA1B YWHAB YWHAG YWHAQ

Column: 12951_2024_2304_MOESM1_ESM.pdf-3-Unnamed_1
Genes (32): ACLY ACTG1 AHCY ANXA11 ANXA4 ANXA6 ARF1 BSG CCT3 CCT5 EZR FN1 GNAS GNB1 GSN H4C14 H4C2 ITGA6 KPNB1 LAMP2 PTGFRN RAB14 RAB1A RAB5A RAB5B RAB5C RAN TFRC THBS1 TUBA1C UBA1 YWHAH
